Paper: PMC11757141
Gene lists read by software from the paper's tables and supplementary files (Rummagene). Names were converted to human gene symbols, whatever the organism studied; row order is not kept.

Column: fimmu-15-1481416.nxml-Table_3-pg_mL
Genes (5): CCL20 CCL28 CCL5 CXCL10 IL6
